Source: Rummagene, which extracts columns of genes from supplementary tables. Genes are given as human symbols even where the study used another organism, and not in the table's order.

Genes (8): IL10 IL13 IL17A IL2 IL22 IL25 IL4 IL6
Column: main.nxml--Name
Caption: cultures under normoxic or hypoxic conditions. ILs were added at the concentrations shown in **Table 2**  Interleukin Stock and Working ConcentrationsIL1aIL1bIL2IL4IL6IL10IL13IL17A/FIL22IL25

Paper: PMC10520368
